Gene lists read by software from the paper's tables and supplementary files (Rummagene). Names were converted to human gene symbols, whatever the organism studied; row order is not kept.

Genes (18): TXN PPARD CPT1C UPP1 CPT1B DHODH RAD51 TK1 NFATC1 HDAC1 ATM RPIA UMPS JUN SUCLG1 ATF2 HDAC2 EZH2
Column: vbaf319_supplementary_data.docx-3-Gene

Paper: PMC12784249
